Gene lists read by software from the paper's tables and supplementary files (Rummagene). Names were converted to human gene symbols, whatever the organism studied; row order is not kept.

Genes (40): BCOR ASXL1 CEBPA NPM1 SUZ12 SETBP1 STAG2 RAD21 WT1 NOTCH1 SF3B1 MPL DDX41 NRAS NF1 KIT PTPN11 CALR IDH1 FLT3 ETV6 GATA2 SMC3 SRSF2 KDM6A CBL IDH2 APC CUX1 TP53 JAK2 BCORL1 TET2 KRAS PHF6 EZH2 DNMT3A ZRSR2 U2AF1 RUNX1
Column: 41375_2024_2337_MOESM1_ESM.docx-1-Mutations

Genes (22): GATA2 IDH2 KIT NOTCH1 SRSF2 ASXL1 JAK2 FLT3 SETBP1 IDH1 NPM1 RUNX1 CALR TET2 BCOR PTPN11 ETV6 DNMT3A NRAS SF3B1 TP53 EZH2
Column: 41375_2024_2337_MOESM1_ESM.docx-2-Mutations

Paper: PMC11347362
